Paper: PMC3562086
Source: Rummagene, which extracts columns of genes from supplementary tables. Genes are given as human symbols even where the study used another organism, and not in the table's order.

Column: v1.xml-Table_1-S_cerevisiae_gene
Genes (13): ATG10, ATG12, ATG13, ATG14, ATG3, ATG5, ATG7, BECN1, PIK3C3, PIK3R4, RB1CC1, RORC, ULK1

Column: v1.xml-Table_1-Homo_sapiens_gene
Genes (14): AMBRA1, ATG10, ATG101, ATG12, ATG3, ATG5, ATG7, BCL2, BECN1, HARBI1, PIK3C3, PIK3R4, SH3GLB1, UVRAG
